Paper: PMC9203980
Source: Rummagene, which extracts columns of genes from supplementary tables. Genes are given as human symbols even where the study used another organism, and not in the table's order.

Column: NIHMS1797220-supplement-Supplementary_Table_1-5.xlsx-S2-Supplementary_Table_2_Differentially_expressed_genes_in_Control_and_NFIA_depleted_HUDEP2_cells
Caption: NFIX single depletion had only minimal influence on the HUDEP2 transcriptome (Fig. 3a and **Supplementary Table 1**)  Supplementary Tables 1-5
Genes (65): A4GALT, APOL4, APPL1, CA3, CASS4, CAVIN1, CCR4, CDH6, CMKLR1, CPED1, CYRIA, DSP, FGFRL1, FILIP1L, FMNL3, GLCE, GLUD2, GNG2, GPT, H1-6, HBE1, HBG1, HBG2, HBZ, HMCN1, HSPA6, IGF2, IL18, IMPA2, INF2, ITGA5, JAKMIP1, KLHDC8B, LGR4, LMO3, LRRC2, MFAP3L, MTCL2, MYO18B, MYT1, ORAI3, PRX, PSD3, RALGPS2, RNF168, SERF1B, SH3BGRL2, SLC28A3, SLC2A14, SLC30A10, SLC50A1, SORD, STX1A, TAGLN2, TANC1, THBD, TMSB10, TRPS1, TRPV2, TXK, UGCG, VCL, VSIR, YES1, ZNF850

Column: NIHMS1797220-supplement-Supplementary_Table_1-5.xlsx-S3-Supplementary_Table_3_Differentially_expressed_genes_in_Control_and_NFIA_NFIX_co-depleted_HUDEP2_cells
Caption: NFIX single depletion had only minimal influence on the HUDEP2 transcriptome (Fig. 3a and **Supplementary Table 1**)  Supplementary Tables 1-5
Genes (376): A4GALT, ABCA6, ACADS, ACAP1, ACSF3, ACSL5, ACSM1, ACSM3, ACVR2B, ADAM15, ADIPOR1, AGTRAP, AKAP4, ALDH18A1, ALDH1B1, ALDH8A1, ALOX12, ALOX5, ALPL, ANKRD18A, ANKRD18B, ANKRD33, ANXA5, APH1B, APLNR, APOL4, APPL1, AQP3, ARHGEF37, ARHGEF6, ARID3A, ARID3B, ASAH1, ASAH2, ATP11B, BCAT1, BCL2L15, BCL7C, BCR, BEX1, BEX4, BPGM, BTN3A2, C1orf116, C2CD2, CA3, CACNA2D4, CAPN5, CARM1, CASS4, CAVIN1, CCDC57, CCDC68, CCDC88B, CCND3, CCR4, CCR7, CD55, CD70, CDH1, CDH6, CDKN1A, CDKN2B, CEMIP2, CGAS, CHPF, CIDEB, CITED2, CLCN4, CMKLR1, COL2A1, CORO1C, CPEB3, CPED1, CPVL, CRACD, CRB1, CREG1, CRYM, CTBP2, CTNS, CYB5R3, CYP1B1, CYP3A4, CYP3A5, CYRIA, CYSLTR2, DEPP1, DGAT2, DHRS3, DMBX1, DOCK8, DOCK9, DSP, DYRK2, DYSF, E2F3, ELF3, ELL2, ELOVL1, ELOVL6, EPAS1, EPHB4, ESRRG, EVPL, FAM110D, FAM184A, FAM241A, FCGR2A, FCGR2C, FCGRT, FEM1B, FGD4, FGFRL1, FILIP1L, FMNL3, FNBP1L, FSCN1, FUCA1, GAB2, GCHFR, GCNT2, GFOD1, GLCE, GLUD2, GNAZ, GNG2, GOLM1, GPAT3, GPR37L1, GPR63, GPT, GPX1, GRAP2, GRK3, H1-3, H1-6, H2BC26, HBE1, HBG1, HBG2, HBZ, HDAC11, HKDC1, HMCN1, HOMER2, HPGD, HR, HSPA6, HUNK, ID3, IER3, IGF2, IL15RA, IL18, IL40, IL6ST, IMPA2, INF2, IRAK3, ITGA5, ITGB5, ITGB7, JADE2, JAKMIP1, KCNK1, KIF21B, KIF5A, KLHDC8B, KLHL7, KRT1, LCP1, LGALS3, LGR4, LMAN1, LMO3, LMOD1, LPIN1, LPIN2, LRRC2, LRRC75A, LRRC8C, LTBP2, LXN, LY9, MACF1, MAL, MANF, MAP3K12, MAP3K6, MAP3K8, MAPRE2, MAPRE3, MBD2, MFAP3L, MGAT5, MLC1, MLLT11, MLLT3, MLXIPL, MOB3B, MRAP2, MTCL1, MTCL2, MTMR12, MYB, MYC, MYLIP, MYO18A, MYO18B, MYT1, NABP1, NCS1, NFATC1, NFATC2, NFKBIZ, NHSL3, NIBAN2, NINJ2, NMNAT3, NR2F1, NRARP, NRBP2, NXPE3, OPLAH, OR2AT4, ORAI3, OSBPL5, PAQR9, PARP3, PARVB, PC, PCYT1B, PDE2A, PDE4D, PDIK1L, PDLIM7, PEAR1, PGLYRP4, PHC1, PHC2, PHLDA1, PIK3AP1, PIK3R1, PIK3R2, PITX1, PLD1, PLEKHA7, PLEKHH3, PLP2, PLS3, PLXNA2, PM20D2, PMAIP1, POC1B, POMGNT2, PPP4R1, PRDM11, PRKCI, PRX, PRXL2A, PSD3, PTCH1, PTMS, PTP4A2, PYCR3, RAB11FIP1, RAB11FIP4, RAB3IP, RAB6B, RALGPS2, RASA3, RAVER2, RFK, RHPN1, RNF168, RNF24, RPS6KA1, RPS6KC1, RSAD2, RTN3, RTN4, RUNX1T1, S100A4, SACK1A, SAMSN1, SAT1, SCD, SCRN2, SEC14L2, SELPLG, SEMA3E, SERF1B, SERINC5, SERPINH1, SERPINI1, SETD7, SGTB, SH3BGRL2, SHE, SHISA4, SLC14A1, SLC16A1, SLC22A16, SLC25A15, SLC28A3, SLC2A14, SLC2A4RG, SLC30A10, SLC39A8, SLC4A8, SLC50A1, SNTA1, SORD, SPRY1, SRGAP2C, ST6GAL1, STARD8, STIM2, STK17A, STK26, STON2, STX18, STX1A, STX3, STXBP1, SYDE2, TAGLN2, TANC1, TBC1D4, TCTN3, TDRD10, TEX9, TGFBR1, THBD, TLE5, TLN2, TMEM170A, TMEM245, TMEM263, TMEM63A, TMOD2, TMPRSS11F, TMPRSS5, TMPRSS9, TMSB10, TNIK, TNXB, TPSB2, TRIM2, TRPS1, TRPV2, TSLP, TSPAN32, TSPAN4, TSPO, TTLL7, TUBG2, TUSC2, TXK, UBASH3A, UBXN11, UGCG, VASN, VCL, VSIR, VSTM2L, YES1, ZBED1, ZFTA, ZMAT3, ZNF273, ZNF382, ZNF584, ZNF664, ZNF850
